Source: Rummagene, which extracts columns of genes from supplementary tables. Genes are given as human symbols even where the study used another organism, and not in the table's order.

Genes (8): PTPRC, ITGA2, RGS5, AFAP1, CSRP1, TMX2, PCNA, MGST1
Column: elife-98558-supp2.docx-0-Antibody

Genes (11): HMBS, PPARG, TNFRSF11B, RHOA, MYH11, DCN, B2M, CCND1, VCAN, CNN1, BGN
Column: elife-98558-supp3.docx-0-gene_symbol

Paper: PMC11984959
